Source: Rummagene, which extracts columns of genes from supplementary tables. Genes are given as human symbols even where the study used another organism, and not in the table's order.

Genes (805): TGFBR3L, NAA16, SAFB2, CILP2, SRRM2, TSPYL2, ARIH1, TATDN1, MT3, N4BP2L2, MTDH, SLC38A2, FMN1, RPL19, EVL, HNRNPU, COL8A2, EGFR, DENND4C, C1QTNF3, ZDBF2, BTBD7, UXT, GAS6, AQP1, IGF2, RPS19, NUDT14, EIF3E, BPTF, MEST, BLOC1S6, RHOBTB3, RPL11, TFRC, MIDN, PREX2, TM4SF1, VCAN, RUNX1, GLS, HMGB3, RPS4X, ERO1A, EDN3, MT1X, SUN1, PHF20L1, RPS7, ENO1, BARX1, PCLAF, KRT7, ZC3H11A, RPL34, BRD10, TM9SF3, SDC2, TCF4, MZT2A, RPS28, RPS11, YTHDF3, CSRP2, RPS16, TMF1, ENO2, ATP6V0A1, SPINK6, CTDSPL2, ILF3, ERRFI1, KISS1R, ZNF160, HRK, LHFPL6, EPS8, COL6A3, CENPF, FOXP1, EIF3B, MT-ND6, PRC1, NDUFB11, CKB, SNED1, RCOR1, RPL32, PTP4A3, WBP11, PRAME, KDM5B, HUWE1, COL6A1, VIPR2, ATP6V1C1, YBX3, RBFOX2, ANGPTL6, TWIST1, COPA, THBS4, ATP5MC2, RGS4, TRIB2, FTL, COL4A2, MBD3, LY6H, PNCK, ZMYND8, IL17RD, NPW, PTGIS, FLNC, SLC40A1, DNAJB1, CCNB1IP1, SLC35E1, OLFML2B, TSC22D1, RPL41, ANGPT2, CYTL1, CREBBP, ZFAND1, EFR3A, NCOR2, RPS27A, ATAD2, FBN2, SMAD3, FBLN1, PAPOLA, EEF1B2, PPP4R3A, RPL24, STC1, IGF1R, RPL10, STMN2, DOK5, SEC31A, LPCAT1, PHPT1, HPS4, NKTR, COMP, FSCN1, BPNT2, NBPF10, ITGA10, SETD2, RAB2A, PABPC1, RPSA, RRBP1, ZNF281, ANGPTL4, RPL23A, SOX9, FOXO3, LRRFIP1, CPSF1, SNRNP200, TNKS, TTC3, SLC38A1, UBL3, H1-10, BPIFB4, UFM1, RPL37A, SAFB, GNAS, MT-ND4L, GCG, PUM1, CITED4, CSTB, TNRC6A, SDCBP, ZNF770, USP9X, PPP3CA, COL25A1, BCAT1, C8orf33, LOXL2, HDLBP, PRP4K, C12orf57, FOSL1, RPLP0, WNK1, WDR82, HTRA1, CDC42EP3, KCNE4, COL1A2, FUS, PLOD2, EIF3L, RBM28, PTBP1, EIF4B, RPL13A, FGF2, PRKDC, RPS18, CA12, RPL15, HSPA1B, MGA, TOP1, NME4, CCDC85B, CNN2, RPS5, PRRC2B, EEF2, NFIB, ZNF185, EBPL, UBR5, STX1A, GAPDH, CHCHD7, DOCK9, PLPP3, RPL8, TAMALIN, RUNX1T1, RPS15, ARFGEF1, COL27A1, MKNK2, DIS3, PDE4D, SOX17, CRTAC1, SLC39A4, PCMTD1, SNRPE, CYC1, CRISPLD1, TIMM13, RLF, MACF1, PDS5B, ZFAND2A, EML4, PLEC, RRP15, RPS27, NKAIN4, UBE2C, P4HA1, ARC, SLC25A6, NEU1, RPS6, CWC25, FKBP14, KLF2, EEF1A1, TCEA1, RORA, GEM, ASPN, DUSP2, LAMB1, RPS26, PTDSS1, ASPH, ALDOA, CCND2, RPL7A, PROX1, NUCLEOLIN, VPS41, S100A2, VEGFA, VGF, DCAF13, AFF3, RPL3, RPS24, FAM43A, DMKN, SLC2A3, DDX17, RBM5, BCLAF1, FMNL2, MED13, RPLP1, HIF3A, TBX3, DDX18, OCIAD2, AKAP9, TOMM20, ZNF704, GOPC, SMAD9, SHISA2, RPS8, ERG, NIPBL, RNF19A, TRIB1, MDM4, MRPS6, KRT8, SH3BGRL3, RPS20, RPL5, C1GALT1, PHB2, ASAP1, ZNF91, ALCAM, RPL22, PLEKHA1, FBXO2, SHARPIN, CA9, RAB3GAP2, RPL23, RPL12, MEF2A, SUPT16H, DAB2, PPP1R10, ENY2, ELN, LUM, HTN1, TPM2, TNMD, INTS1, CBLB, RPL18, EGFL7, MAPK6, OGN, GFPT1, RYBP, NT5DC2, BASP1, PCSK5, SCX, MMP13, AKAP12, BRD4, MEOX2, RASSF8, DNAJA4, MED13L, RERE, HSPA6, CDK13, DDX42, POSTN, COL11A1, GALE, SMCHD1, LDLR, NACA, SIX1, VEGFB, CDH11, NRP2, AFDN, SYNCRIP, CFD, CDK6, GCHFR, COX19, SHC1, RHOU, CHI3L1, MSX1, PALLD, MFAP4, EMP3, GATAD1, SET, UCHL1, FJX1, CYRIB, TPBG, FLNB, CASK, LONP1, ZNF638, UBB, MKI67, ARHGEF3, TRIM28, MCOLN3, KRR1, PDP1, RPS14, FKBP11, COL2A1, PROM1, FLNA, AGPAT5, TOP2A, KIDINS220, FAM110B, COL22A1, AFF4, MFAP1, SINHCAF, PRG4, LAMP5, BGN, POM121, TSHZ2, LRP1, RAD21, CCNK, NPHP3, PEG10, ACBD3, RPL30, SNX9, RBM39, TIMM44, ZNF395, IVNS1ABP, RPS29, XBP1, INTS6, SMG1, PSD3, CLEC2B, MATN2, SLC16A3, SFRP2, COL13A1, GPER1, DGAT1, SFSWAP, FZD1, RPL28, TSHZ1, ITGA5, HP1BP3, YWHAZ, KAT6B, FBL, CCN4, PRRC2C, RPL14, KHSRP, SUPT6H, RPS9, COL6A2, BOC, RPL27, MT-ND5, SEMA6A, SON, DICER1, TRPS1, NPC1, GTF2I, FGFR1, ATP1B1, FGF13, WWTR1, GMDS, NDUFB9, KMT2B, ADM, COL5A1, HSPH1, IDS, RPL39, FAM91A1, ZCCHC3, NCOA2, P4HB, FN1, IPO5, USP7, PPP1R14B, PHF3, PRDM2, RPL18A, ADAM12, CPE, TNFRSF10D, RPL26, PGF, TGS1, GOLGB1, RSL1D1, BNC2, AGO3, PRDX2, ATF5, SLC2A1, SERPINE1, PGK1, SYNJ2, NCKAP1, MFAP2, AFF1, ATP5F1D, SPON2, CSNK1G2, VASN, AP3D1, ST13, RPL29, PABPC4, RPS15A, KRIT1, GPI, RPL4, BMP5, TRA2A, H4C3, RORB, CCDC88A, FABP4, RNF149, PDXK, CD81, ARFGEF3, IER5L, LRRC17, LUC7L, PKM, SLC4A7, IREB2, NUSAP1, PLAG1, KDELR1, SLC6A8, LTBP1, DDX24, NRARP, USP36, TMEM204, RNMT, CBX4, DSEL, GNL3, LMAN1, IL6R, SETBP1, DDX3X, ZFHX4, SYNE1, DCN, ACAN, JUND, ZNF207, GOLGA4, PLAGL1, MMP23B, BRI3, PTK2, CPVL, ATP11A, LDHA, IGF2BP3, LAPTM4B, AHNAK2, H1-0, RPL37, HNRNPA2B1, CA8, TPI1, CACNA1A, UQCRB, POLR1D, WDR74, RPS3, SMC1A, SHC2, ZBTB10, MPHOSPH8, CENPV, SERPINF1, NUP58, FARP1, COL14A1, RBM26, ARL4C, TRIP11, UBA52, VPS13C, LRPPRC, WFDC3, HMGB2, GRINA, NUCKS1, SRRM1, LCP1, MEIS2, CLDN12, RBPJ, RPS12, IGF2BP1, COXFA4L2, GPATCH2L, FAT1, NPTN, SEMA5A, HSPD1, PCM1, CHSY1, MT-ATP8, LDB2, HSF1, RBIS, SBSN, BST2, OLFM2, NPTX2, FOSB, RNF144A, TMEM158, PRRX1, ZNF292, CRABP2, TUBA1C, PFKP, RBM25, AGXT, RPL35A, MGLL, CYRIA, EGLN3, SIK1, KDM5C, CYP26B1, HMGN2, EIF4EBP1, GPC3, MAZ, RB1CC1, MDFI, PKD1, COX6C, MMP16, PSIP1, RPL13, HILPDA, EP300, RPS21, ASH1L, RPS3A, DDT, ETS2, MIF, VIRMA, RBBP6, BNIP3, KRT18, HSP90AA1, ANKRD28, NPM1, GOLGA8A, TENM3, TPR, NXPH4, EIF3H, XPO1, WWP1, TPD52, FOXD1, ITGBL1, DERL1, TLE2, RPL10A, KHDRBS3, RBM6, RPL7, DLK1, PTGS2, AGO2, TMOD3, FAM13A, NFATC1, PNP, HERC2, RPL21, SPARCL1, RPL6, RPL9, CD55, EPRS1, IRF2BP2, EEF1D, TRAM1, RPL17, MCL1, COL3A1, SF3B1, EXT1, PMAIP1, PNN, BOD1L1, UACA, TCF3, PLXNB2, ENPP2, SAMD1, NDRG1, KMT2C, HOXB13, COL4A1, ZNF146, RNF216, JMJD1C, ARID3A, MCTP2, ADAMTS9, RPL36, SLC39A10, CAMK2D, TNFSF9, PXDN, IQGAP1, ENPP1, IER2, HSP90AB1, RBM12B, DYNC1H1, LAYN, COL1A1, RNF24, KIF1A, NPY, CHRAC1, SF1, BRWD1, SPEN, TNNT1, ETV1, CPNE3, HMGA2, RPS23, CHD3, RPL38, GADD45B, WFDC2, KLF10, RPS2, RFLNB, MAFB, UTP23, TPT1, SNRPD3, RIF1, SPRED1, CHD2, CDK16, NUFIP2, ENAH, AEBP1, TPD52L1, KDM5A, CAPN2, EPHX1, WDR13, IGFBP2, OXR1, PLP2, CLCN5, EPHA4, PTPRG, OSR2, EZR, YES1, IGF2BP2, ANKRD37, FMOD, NFIX, RALA, MAP4K4, MRC2, CTHRC1, TGFBI, AZIN1, PLEKHH2, MAGED1, CLTC, FOXN3, PEG3, MVK, LSM5, CTSB, TP53BP1, PIM3, RPL35, SPART
Column: NIHMS1838959-supplement-7.xlsx-Malignant_cell_markers-Table_S6_Marker_genes_of_malignant_cell_and_normal_Schwann_cells_from_single_cell_RNAseq_and_PRC2_downregulated_transcription_factors
Caption: were uniquely expressed in the malignant cells (838 genes) and benign SCs (1,493 genes, **Table S6**)

Genes (1466): PIN4, ACOT7, KGD4, KCNS3, PSMB2, AZGP1, SEC11C, OSGEP, IFT57, POLR3GL, UQCRC1, MRFAP1, RNF167, MAGEF1, LAMTOR2, ATP5PF, TPM3, KLHDC2, MAGEH1, ENDOD1, TAGLN, CITED2, HOXB2, PCMT1, RNF11, SMIM5, IL20RB, PLPBP, SMPD1, HSPA8, SEPHS2, CORO1B, VIM, BTF3, CALHM2, CHURC1, CISD3, NR2F2, UBE2A, RTF2, SESN3, ARF4, OAS1, MORF4L1, ARHGEF26, ARHGDIB, AP1S2, MGP, NAA38, PCSK2, SAT2, ECM1, EFHC1, VPS4A, SAMD9L, CHD9, ITIH5, SORT1, CD52, UQCC2, TSC22D4, NUDT5, PLP1, S100A13, EMC6, AK3, TPGS1, CAPS, MAP1B, ANAPC13, HNRNPF, BUD31, YIPF6, TSPAN11, FGFBP2, UBALD2, ZSWIM7, ATP5MF, LZTS1, MIIP, ADAM23, HOXB7, PSMC3, BEX3, RCAN1, IL15, COA3, PEBP1, TCEAL3, PDLIM2, PENK, ITGB1, UBL5, YWHAQ, TUBB2B, ARPC3, MAGED2, CREM, MVP, RAC1, BLVRB, PSMC5, TNFSF10, CPPED1, GABARAPL2, GATM, MEF2C, AKR1B1, PARL, PLS3, RNH1, SEMA3C, TGFB1I1, TCEAL1, SOX10, MAPK3, TMEM219, S100A4, CUEDC2, YAF2, MRPS21, DGCR6L, MYL9, STEAP1B, DRAP1, MLF2, QDPR, ZBTB20, RTN4, RIC8A, KCNMB4, JUN, CNBP, IFITM2, NDUFS8, LRPAP1, HINT1, CD59, MOXD1, PMEPA1, MRPL18, DKK3, DDX5, PROS1, RTRAF, TMEM50B, SRPX, HOXD8, TMED2, IFI16, MYOT, ARPC1B, LRRC61, PARP9, COMMD7, ITGB4, ATP6AP2, EIF5A, GBP1, PPP4C, TUBB6, HLA-F, FASTK, CYTH2, AUP1, SEC62, FAM114A1, TCEAL4, PTPMT1, UBR4, CCL2, SVBP, ETHE1, ATP6V1B2, ERBB3, TAX1BP3, EDNRB, REEP3, RANGRF, BSG, HARS1, NDUFS4, NDUFB3, HLA-E, ATP5PD, CAT, PPP1R15A, CIAO2B, FNTA, SNX2, OAZ1, MAP1LC3A, PIGF, NKG7, ARF3, HMGN3, RNF213, NDUFS3, RAB11B, SNF8, DHRS7, CDH6, RASSF1, ANKH, MAP2, EMP1, RNASEH2C, CPQ, HLA-DPB1, MEAF6, DNAJC15, SOX2, RAB5B, KANK2, SPP1, MIEN1, GNG11, TCEAL9, COX17, TRMT112, TSPAN15, DDIT3, EMC7, AKAP6, UBE2D2, PGM2L1, SELENOH, LAMP2, TOB1, PIP4K2A, THBS2, CETN3, CEBPD, PEF1, CAPZA2, CTNNB1, PSMD9, PSMD8, GPX8, ERH, MRPS18B, TAPBP, RABGGTB, SELENOK, TIMP1, MCAM, HIKESHI, PARK7, BAALC, ANKRD10, POLR2C, GPX4, CHN1, NMI, PDPN, MANBAL, LAMTOR1, FLOT1, SMS, TFAP2A, SRI, NES, HLA-C, NDUFS6, MIF4GD, LAP3, PDHB, ATP5ME, PIN1, ISG15, RAP1GDS1, STAU1, CTSF, PDIA6, POMGNT1, OPN3, SFT2D1, VAMP5, PSMA3, USP16, CBR1, LGI1, IFI44L, CMTM6, VPS29, CTSA, WNT6, PSMC2, ASMTL, LEPROTL1, SPTBN1, CSF1, CHMP3, PINK1, TRIR, C14orf119, ITPK1, FGL2, NRXN1, LMBRD1, KCNN4, TRIM69, TMEM230, RNF5, GLTP, ABHD14B, MAP3K13, CBR3, ID4, RTL8A, ARID5A, DPM3, MRPL33, PSMB8, IFI6, RAB31, CHID1, NDUFA2, CMC1, ZFP36, DNPH1, STUB1, AP2M1, GNG2, SMIM30, CCND1, ALDH9A1, SKP1, SLC20A2, DCBLD2, SCCPDH, ERLEC1, IAH1, CRBN, NFKBIA, ATP6V0D1, FADS1, AURKAIP1, YWHAB, PNKD, CDH19, THOC7, RTN3, CAMTA1, CDK2AP2, IMP3, TM2D1, PYCR2, S100A10, UBE2D3, IFNAR1, LYZ, SNX22, REXO2, PPT1, TTLL7, COPS6, GUSB, RHOA, TRPT1, CD40, APOBEC3G, CAVIN3, TMX1, DUSP23, GNAI2, SHISA9, PLTP, NSMCE1, RPAIN, FRMD4A, PSMD13, RAB7A, CD63, MTLN, ARPC1A, C18orf32, ADD3, ANXA7, ZBTB38, SERPINE2, AP3S1, NAGK, METTL9, HSPA12A, ACP2, PLK2, ACTR10, ARL6IP5, IGFBP5, BABAM1, RNF13, COX6A1, ANXA1, SORCS1, ARMCX1, PGRMC1, ISCU, OLFML3, IRF7, TTC1, CDC42SE1, CSRP1, VAT1L, CCSER2, ADIRF, LSM1, SERPINB6, SERPINB1, ERG28, FIBIN, DPM1, ECHDC1, APOC1, VAT1, VDAC1, SRP14, EIF4A1, TPSAB1, ELOVL5, PMVK, ASAH1, BPGM, APLP2, WARS1, APIP, VKORC1, NAE1, FABP5, SBDS, C11orf58, SNRPG, PSMA5, PRKAR1A, CDK5RAP3, MICOS10, HEXB, HBB, VAPA, NINJ1, IFI27L2, IDH3B, ATOX1, MT-CO3, SUCLG2, MPG, SHC4, MICALL2, LRRC4C, HBEGF, TMEM205, APOL1, NDUFAF3, CLU, GNB2, PHLDA3, JKAMP, RSU1, VTI1B, TMEM109, PSMB5, ATG101, SCP2, GSTO1, FYTTD1, TNFSF13B, TAF7, GIPC1, SLPI, GYPC, TMEM106C, SARAF, STMP1, TMEM59L, ADGRL4, TMED9, SIRT2, CPNE8, IFI27, OAF, XKR4, PLEKHA4, SMIM19, JAGN1, PLK3, MRPS18A, CHST3, NMRAL1, ZCCHC24, CARHSP1, F3, RBP1, TMEM14A, PFN2, LGALS1, NDUFB4, DHRS7B, PIGK, VAMP3, RHBDF2, STX5, IL6, SLC22A17, LAMTOR5, TMEM176B, CAMLG, LMNA, CCT7, VSIR, EVI5, CIMAP1B, MAPRE1, NDUFB1, PPP1CA, KLHDC8A, PPFIBP1, TAP1, ANTKMT, CD151, DNAJC19, TMEM258, CCNI, FLRT3, CD200, SNX7, MGAT1, ARPC5, TSG101, CAP1, YIF1B, MAP4, TCIM, CALU, ABHD12, GRN, LPL, SUPT4H1, APOL6, GAP43, STRA6, PLPP1, GPNMB, NDUFB2, ODF2L, PNRC1, ZEB2, LGALS3, PSENEN, MORF4L2, PRMT2, IFNGR1, SRP9, MRPL42, UNC50, NDUFB6, ATP5F1A, NDUFA12, UQCRQ, LAMP1, COX4I1, HTRA2, CARD19, PSMD2, PRKRA, TUBA1B, TMEM160, PJA1, SDC3, EIF2AK2, ORMDL1, MLLT11, PSMC4, ARL3, BAD, EPC1, SPCS1, SLC35B1, ENTPD6, JOSD2, WLS, HADHB, EI24, CLPTM1, CHMP2A, PKIB, COMMD3, PIGT, TMEM140, AMZ2, SNAPIN, TMEM176A, SCG5, NFE2L2, AP1S1, HSPA2, SUMO2, SMIM29, ACAT1, OTUB1, APOE, BCL2L1, ABCA6, CLNS1A, IFITM3, ALDOC, ST3GAL4, NDUFC2, PLSCR1, IFNGR2, NHERF2, B3GAT3, NDUFS5, HPCAL1, TRAPPC1, MX1, FKBP2, C1R, PSAP, IGFBP7, SHFL, ARMCX6, SCD, CSNK1A1, CREB3, RXRG, S100B, UBE2L3, IFI35, CNP, SOX4, LRRC41, GLUL, ENG, LAPTM4A, GAS7, SLC35B2, ACTC1, FKBP3, TMEM50A, GZMA, MYLIP, SF3B5, PIGC, NAPA, FKBP8, EPDR1, TPP1, DYNLRB1, NEGR1, CD47, PURA, ILK, WDR1, IFT25, CYBA, AHR, CNRIP1, ITGA3, CCN2, NUDT4, HLA-B, HEXA, ITM2B, RAB6A, COA4, ATP5PB, UBE2N, PNPLA2, DPY30, COX8A, TIMMDC1, EGLN2, TXNDC15, SDHC, ITGA2, RRAS, SH3BGRL, MYLK, CDH13, GOLGA7, PDIA3, LSM2, PAIP1, GSTP1, NDUFB5, SDHAF3, CTSD, GABARAP, MSRB2, SERPING1, WDR45, LSM3, CMTM7, RDX, MGST3, ITGA6, CHCHD10, GRAMD2B, SH3KBP1, ATP1B3, ARMCX2, NELFE, B2M, SLC75A1, OSTM1, SIGIRR, CLDN11, CD74, L1CAM, MRPL17, ZNF428, TUBA1A, SYNGR1, GHITM, SLC15A3, PRCC, YPEL3, ZNF503, EMP2, AGPAT1, CCDC90B, NDUFV2, LTAP1, FBLN2, KCNG1, PPDPF, ATP6V0E2, PRPSAP1, TOLLIP, NR4A2, CPNE2, POLR2L, ATP5F1C, THYN1, MRPL41, MFGE8, RAN, IFIT1, SYT1, ARF6, EXTL2, TAGLN2, NDE1, ATP1A1, HERPUD1, TGIF1, PALMD, ARHGDIA, RAB5IF, OST4, HOXC6, MINDY2, EIF4A2, FEZ2, RIT1, DNAJB9, PEA15, CXXC5, LGALS3BP, HTATIP2, TCEAL7, WASHC3, AQP7, AVPI1, ARPC2, IER3, RABAC1, ASPA, SOCS3, HSPB1, RPL39L, MAL, DDAH2, FDPS, FSTL3, MRPL20, CCN1, TMEM167A, SOCS2, DCTN2, ANXA6, HLA-DMB, TMEM256, PSMD4, WAC, DNAJB11, PRXL2C, TMSB10, PPM1K, EMC10, MT-ND2, MPC1, ZNF22, NEDD8, MARCKS, SPARC, UBE2B, SLC25A11, ICAM1, KIF5B, COX7B, MACROD1, GLT8D1, PYURF, CZIB, SNAI1, SPCS2, SLC44A2, ZNF32, SCN7A, BRK1, PHF11, CCND3, NR1H2, ARSA, SLFN5, TMEM147, ANKRD40, UBE2L6, EFCAB14, SLC39A1, SLC20A1, PON2, CALR, SDHB, PRNP, TIMM8B, ZNHIT1, TCF7, CDKN2C, UBE2E3, NDUFS7, RGS16, PCBP4, CCDC91, CASP4, PSMB6, CANX, AAMDC, PDIA4, RTL8C, CHPT1, INSC, TRAF1, HSD17B10, SUMO1, AKIP1, ABCA8, COMMD4, CBFB, RBM8A, CLK1, DBI, SEC22C, APOD, CDIPT, CWC15, LYSMD2, HIGD1A, PSME3IP1, NLRP1, BLOC1S2, SDHD, RAB4B, SLC16A4, PRELID1, NABP2, SRP19, CCL4, RALBP1, KLF6, PRCP, EIF4E, CST6, TMEM126B, ART3, ANGPTL7, MRPL47, CEBPB, FAM181B, LGI4, MYL6, PLEKHB1, MRPL21, CADM1, CADM4, RNF7, BIRC3, RNF130, S100A16, MRPL43, DTD1, HLA-DMA, IL34, TYMP, COX7A1, CAVIN1, P4HTM, ALDH3A2, AFAP1L2, CRADD, MT-CYB, CYSTM1, CHMP4A, RSPO3, MYL12A, CTSZ, DYNLL1, ESD, CRK, NUDT3, GFRA3, CAV1, GSTM4, RBX1, PDGFA, SUCLG1, TPPP3, COTL1, ARMCX3, PPP2CA, GPR155, SAR1A, CYBRD1, FAM229B, SLC25A39, RPN1, NTM, MRPL22, TXNDC17, GLRX3, TUBB2A, PLEKHB2, GPM6B, CLDND1, POP5, LEPROT, MRPL24, CCDC167, FEZ1, PFDN1, MT1M, TXNDC12, SNX3, RAP1A, TALDO1, HEXIM1, TMEM126A, IL32, CARD16, JTB, VAMP2, IL1RAP, HNRNPA0, YBX1, HAGH, FXYD3, HLA-A, CCNDBP1, TTC19, RPL27A, TMOD2, RHOC, RNF146, MAX, MPZ, RHOG, RAB9A, IL17RC, PSME1, COPS4, AFAP1L1, DNAJB2, PSMB9, NAA10, ITGB8, C1S, SRSF2, LRP10, PSMB1, GTF2A2, SPTSSA, SGCE, VWA1, NCOA4, CD14, ANAPC16, BDH2, SYT11, NFU1, DYNLT1, CFL1, VBP1, MIA, GNG5, PDLIM7, ARL6IP4, PLBD1, DCTN6, SPOCD1, PSMA7, SNCA, ATRAID, CLIC1, DAD1, ATP5MK, PEPD, THNSL2, PRDX6, GMFG, IFIT3, COMMD1, CADM3, PNMA1, TMEM9B, MRPL52, SIL1, FRMD8, BLOC1S1, DAP, CHMP5, NGFR, PTPRE, ARLN, CAV2, LMCD1, ID3, APMAP, CYP27A1, LYRM4, ACTN4, CD9, HSD17B12, ADK, TLE1, MAP1LC3B, USF2, TMEM54, RNF113A, ALDH7A1, CYB5A, FYN, PTS, RAB34, SOD1, CNIH3, TUBB, EIF6, KARS1, UPF2, GPX3, MT-ATP6, LMO4, SAMHD1, CMTM5, PIK3IP1, SORBS1, CMTM3, POLR2J, SQOR, SLC35F1, ATG3, SAMD9, SF3B6, CRIP2, APRT, NEFM, FBXL5, SDF4, ZC3HAV1, RAB32, DNAJC1, APP, PARP14, ASAP2, SPHK1, CAPN3, COX5B, SELENOP, ARL6IP6, CALM2, CMC2, VDAC2, ID1, IGSF8, RCN2, KLC1, MRAS, IFIT2, MT1E, BACH1, CD44, SGCB, SLIRP, GBP2, GPC1, ISLR, SLC25A3, NUCB1, RETREG1, PSMG2, DCSTAMP, MYL12B, HIVEP3, LEF1, TCEA2, MTCH2, HLA-DQA1, CKLF, MID1IP1, NSFL1C, LRRC1, PBDC1, SELENOM, SLC25A5, H2AZ2, FXYD1, LMAN2, DECR1, SHISA4, LASP1NB, GSN, PRELP, APBB1, BAX, APOL3, UROD, TBCA, FUCA1, ZMAT3, SLC39A3, ARL6IP1, HSPA1A, COL8A1, FAM3C, PLAC9, ARHGAP15, CETN2, ATP5MC3, ATP5F1E, POLR2F, SFRP1, ADRM1, SCPEP1, EIF4G2, HYAL2, QSOX1, MOCS2, RBMS3, MAP7D1, COPS9, POLD4, STAT1, ADI1, MMP17, RRAGA, IGFBP4, C1QL1, LRMDA, YIF1A, RARRES2, PACSIN2, PHLDB1, MRPL16, DIRAS3, STK17A, OAT, GCSH, STX7, TBCB, S100A11, RCN1, PLAAT3, ID2, CDC42EP1, LIMA1, RASSF4, PSMA1, PRSS23, AIG1, SMIM12, CHL1, BEX4, ARHGAP12, GBP4, ANXA11, C1orf122, GDI2, ERAP2, DCPS, HBA2, MX2, PHGDH, ITFG1, NTHL1, SRSF3, RGS2, EEF1E1, DRAM2, GNG7, GPR37, FOXD3, CD82, SP110, CELF2, DEPP1, SNRPB2, FIBP, TNFRSF1A, KRCC1, SOD3, IGSF3, HLA-DRB1, MXRA8, FADS3, NAA20, CRYAB, TCEAL8, FAM89B, SNX17, COMT, RNF181, SELENOS, NDUFA13, GFRA1, CALM3, RAB1A, LPCAT2, MTRFR, RNASE4, REEP5, SCOC, S100A6, CHMP4B, LAMA4, FABP7, MXI1, OS9, AIP, PDLIM4, CNN3, PAQR8, CDC123, MMP24OS, ECHS1, PCNP, MIMS2, SH3GLB1, ECH1, TRAPPC3, PPIA, RBBP7, CTSC, S100A1, FAM167B, CERS2, TADA3, BBX, PIGP, KIRREL3, BCHE, POLR2G, A2M, PDGFC, ARL2BP, HHEX, MANF, PPP2R2B, GPR137B, RPS27L, HOXC8, TCF25, HAX1, PSMA4, CNPY2, FDX1, ECE1, CCDC152, NDUFA11, PTPRZ1, TUFM, PSMB3, EFS, XAF1, PELO, LSM10, RBMX2, PKIG, TMSB4X, NDP, FIGN, IRF1, HLA-DRA, C5orf24, ERP29, ARMC10, NDUFB7, SELENOT, FTH1, PYGB, GSTK1, CCL5, AMFR, ACTB, HYI, HMG20B, UBE2D1, FAM174A, BMERB1, H2AJ, UQCC3, TMEM223, NDRG2, TMEM59, GTF2H5, TFAP2B, SYPL1, UXS1, LIPA, MLF1, FKBP1A, SCARB2, ITGB1BP1, DYNC1I2, SCRG1, FAM177A1, CALM1, MRPL32, SSU72, NDFIP1, SCAND1, MFSD2A, PPP1R7, DMD, YWHAH, PRIMA1, SCN9A, RALY, TMEM179B, TMBIM1, GPX1, CREG1, VPS26A, AKR7A2, RAD23A, IDO1, MRPS15, CHPF, DAG1, FST, IGFBP6, CFI, HDHD2, RPN2, HSBP1, ACADVL, ORAI1, RASGEF1C, CTNNA1, PTMA, GINM1, SP100, NDUFV1, ATP5F1B, MRPL23, HEPH, RDH11, NDUFAF2, NTN4, CD58, MRPS14, STX8, TNFSF12, CSDE1, NDUFA1, C1orf56, H3-3A, NNMT, OPTN, MT2A, NOVA1, NUDCD2, RHOB, MATN4, SRGN, CMPK1, MORN2, HSPB2, MILR1, PTN, RHEB, ACTL6A, IFNAR2, TERF2IP, RNASE1, IFI44, DDR1, ALDH1A1, UBXN1, FIS1, TUSC3, DYNC1LI2, TNFAIP6, STMN1, SLC35A5, TMED10, MARCKSL1, ACTR1A, COX7A2, INPP5F, GTF3C6, PRDX5, PMP22, PSME2, YWHAE, NDUFC1, PRKCA, BTN3A2, BTG1, EHBP1, SOD2, CCL3, CCDC107, C5orf15, HLA-DPA1, ING4, SPATA13, C1QBP, EFEMP2, ITGA1, CAPZB, PFN1, CST3, ERGIC3, EID1, VDAC3, ECRG4, PCDH20, TMX2, NLGN4X, CLIC4, DLGAP4, NEDD9, PMP2, RAB5C, PTX3, PLAT, CD99, UBE2V2, ST6GALNAC2, GPS1, MRPL48, CXCL10, ARL2, BANF1, TMEM129, RNF145, PLAAT4, TIMP4, HES1, LASP1, RAB5A, RBM17, ETFRF1, RWDD1, HOXC9
Column: NIHMS1838959-supplement-7.xlsx-Schwann_cell_markers-Table_S6_Marker_genes_of_malignant_cell_and_normal_Schwann_cells_from_single_cell_RNAseq_and_PRC2_downregulated_transcription_factors
Caption: were uniquely expressed in the malignant cells (838 genes) and benign SCs (1,493 genes, **Table S6**)

Genes (81): FOXD1, HES2, TFAP2C, NFE2L3, RBPJ, POU3F1, SOX8, LBX2, IKZF1, SIX1, POU3F3, IRX1, TCF15, BARX1, PA2G4, PAX7, HEY1, MSX2, PRDM13, BCL11B, YBX3, SOX7, EBF2, HES6, BNC1, HLF, NR4A1, YBX2, NKX2-5, HMX1, OSR1, LHX2, NPAS2, ZNF536, DMRT1, ATF3, BHLHE41, GLI1, MAFB, POGK, SALL1, NR5A2, LMX1B, LEF1, HOXB9, PAX6, PLAGL1, IRF8, TBX20, DMRT2, INSM1, EPAS1, FOXF2, GLIS3, PAX2, NFIB, HIVEP3, ZHX2, FOXA2, TSHZ3, EN2, MSX1, EBF3, TBX2, HOXD13, KCNIP3, IRX3, IRX5, MECOM, TFCP2L1, TAL1, BCL11A, NR2E1, ATOH8, CBX2, HOXB8, SOX9, ZNF704, ZNF395, ARNT2, BATF3
Column: NIHMS1838959-supplement-7.xlsx-Direct_PRC2_targets-Table_S6_Marker_genes_of_malignant_cell_and_normal_Schwann_cells_from_single_cell_RNAseq_and_PRC2_downregulated_transcription_factors
Caption: were uniquely expressed in the malignant cells (838 genes) and benign SCs (1,493 genes, **Table S6**)

Paper: PMC9585487 (part 3 of 3)
